Gene lists read by software from the paper's tables and supplementary files (Rummagene). Names were converted to human gene symbols, whatever the organism studied; row order is not kept.

Genes (12): BCL2, CD274, CD33, CD38, CD70, FLT3, HDAC9, IDH1, IDH2, IL3RA, MCL1, MDM2
Column: nihms-1633138.nxml--Target
Caption: HDAC inhibitors, monoclonal antibodies, bispecific T cell engagers and ADCs as well as cytotoxics (**Table 1**)  Medicinal products discussed at the Paediatric Strategy ForumFLT3IDH1IDH2CD123CD 123CD33MesothelinCD70CD38TIM-3PD-L1BCL2MDM2MDM2 and MCL-1BETMCL1Aurora A kinaseNEDD8-activating enzymeHDACLiposomal cytarabine and daunorubin

Paper: PMC7789799
